Paper: PMC4026413
Source: Rummagene, which extracts columns of genes from supplementary tables. Genes are given as human symbols even where the study used another organism, and not in the table's order.

Column: pone.0097780.s008.docx-0-key_genes
Caption: inflammatory bowel disease (IBD) in general) in genome wide association studies [35] (GWAS; see **Table S4**)  Key genes of IBD associated gene loci as described by Jostins et al. [35] included in the set of upregulated genes in the LEL model but not in UC vs. normal control according to Granlund et al . [22] . (DOCX)  Click here for additional data file
Genes (11): CD40 CSF2 FOSL1 FYN ICAM1 NFIL3 NFKB1 REL STAT4 TNFAIP3 UCN2

Column: pone.0097780.s005.xlsx-sig_diff_T2vsCtrl_txt-Symbol
Caption: ranked by fold change (for a complete list of all differentially regulated genes see **Table S1**)  Complete list of all differentially regulated genes. (XLSX)  Click here for additional data file
Genes (1067): A1CF AASS ABAT ABCC6 ABHD12B ABHD17B ABL1 ABL2 ABO ACAA2 ACADM ACADS ACE2 ACOT11 ACOT13 ACOT9 ACOX1 ACSL5 ACY3 ACYP1 ADA2 ADAMTS4 ADCK5 ADCY5 ADGRG7 ADGRL4 ADH1C ADH6 ADM ADRB3 ADTRP AGGF1 AGMAT AGR3 AHCYL2 AKAP12 AKAP19 AKAP7 AKR1B10 AKR7A3 AKR7L ALDH5A1 ALK ALPI AMACR AMD1 AMIGO3 AMMECR1 AMPD3 ANKRD37 ANKRD40CL ANKS4B ANXA13 AP1M2 AP1S1 APCDD1L APLP1 APOA1 APOBR APP APPL2 AQP11 AQP8 ARC ARHGEF35 ARHGEF38 ARID5A ARL13B ARL14 ARL4D ARMC5 ARMCX1 ARR3 ARRDC5 ASB5 ASB7 ASF1B ASPG ATF3 ATG2A ATOH1 ATP11A ATP1B1 ATP1B3 ATP2B4 ATP2C2 ATP5MC3 ATXN7L2 AXDND1 B3GALT1 B3GALT5 B3GNT3 B3GNT8 B4GALNT1 B4GALNT3 BACH1 BAIAP2 BAIAP2L2 BARX2 BBC3 BCAS1 BCHE BCL2L14 BCL2L15 BCL6 BCO1 BDH1 BEST2 BHLHE22 BHLHE40 BICDL2 BMERB1 BMP3 BPNT1 BRD2 BRI3BP BRINP3 BTNL3 C19orf33 C1QTNF12 C1orf115 C1orf116 C1orf198 C1orf210 C21orf58 C2CD4B C2orf66 C3 C7orf25 C9orf152 CA1 CA12 CA2 CA7 CAB39L CACNA1C CADM3 CALCA CALML4 CAMK2N1 CAMSAP3 CAPN13 CAPN5 CAPN6 CAPN9 CASP5 CASP6 CAVIN1 CBLC CBR4 CBX4 CC2D1A CCBE1 CCDC80 CCDC9 CCL2 CCL21 CCL3 CCN5 CCNE1 CCNL1 CCSAP CD177 CD24 CD274 CD2AP CD40 CD83 CDC42EP2 CDC50B CDCP1 CDH1 CDH10 CDH17 CDH19 CDHR2 CDHR5 CDK16 CDK2 CDKN2B CDT1 CDX1 CDX2 CEACAM1 CEACAM5 CEACAM6 CEACAM7 CEBPA CENPF CES2 CES3 CFAP45 CGN CHAD CHCHD7 CHDH CHP2 CHRDL2 CHRNA10 CHST5 CITED1 CKMT1A CKMT1B CLCA1 CLCA4 CLCF1 CLDN23 CLDN3 CLDN7 CLDN8 CLEC4F CLEC9A CLIC5 CLK1 CLNK CLRN3 CMAS CMBL CNGA1 CNN1 COL17A1 CORO2A COX6B2 COX7A1 COX8A COXFA4L3 CPXM2 CRB3 CREB5 CRISPLD1 CRY1 CRYAB CRYBG2 CSF2 CSF3 CSNK1D CSRNP1 CSRNP2 CSRP2 CTH CTNNAL1 CTRC CTSE CXADR CXCL1 CXCL2 CXCL8 CYB5D1 CYP2C18 CYP2J2 CYP4F11 CYP4F2 CYSTM1 DAAM2 DAPK2 DCANP1 DDIT3 DDR1 DDX21 DDX3X DEFB1 DENND4A DEPP1 DERL3 DES DGKG DHDH DHRS11 DHRS9 DHX40 DLL4 DMBT1 DMTF1 DNAAF1 DNAI4 DNAJA1 DNAJB1 DNAJB4 DNAJB6 DNAJC22 DNTTIP2 DOC2B DOK5 DOP1B DPP10 DPT DQX1 DSC2 DSG2 DSP DTNA DUOX1 DUOXA1 DUSP10 DUSP2 DUSP5 DYRK2 DYRK3 E2F2 ECRG4 EDN3 EFNA2 EGFLAM EGR1 EGR3 EID2B EIF4E EIF5 ELAC1 ELOVL5 ELOVL6 ENTPD5 ENTPD8 EPB41L4B EPCAM EPHA10 EPN3 EPOP EPS8L3 ERBB3 ESPN ESRP1 ESRP2 ETV3 EXPH5 EZH2 F2RL1 FA2H FABP1 FABP2 FADS3 FAM135A FAM222A FAM3D FAM43B FAM53C FAM89A FANCA FANCF FCGBP FER1L6 FFAR4 FGF18 FGFR1 FHOD3 FILIP1 FLNC FMO5 FNDC4 FOSB FOSL1 FOXA1 FOXA2 FOXC1 FPGT FRA10AC1 FRMD1 FSTL3 FUT3 FUT4 FUT6 FXYD1 FXYD3 FYN FYRD1 FZD7 G0S2 GABPB1 GADD45A GADD45B GALK2 GALNT12 GALNT7 GAP43 GARIN4 GBA3 GCC2 GCNT1 GCNT3 GDA GDF11 GDF15 GEM GFPT2 GGT6 GIN1 GINS2 GIPC1 GJB1 GLA GMDS GNA11 GNL1 GNL3 GOLIM4 GOLM1 GPA33 GPR132 GPR155 GPR15LG GPR160 GPR34 GPR4 GPRIN2 GPT GRB10 GRB7 GREB1 GREM1 GRIK1 GRIN2C GSTO2 GTPBP1 GUCA2A GUCA2B GUCY2C H2AC25 H2AX H2BC9 HADH HAGHL HAPLN3 HAS1 HCN3 HDHD3 HECTD3 HES1 HGD HHLA2 HIF3A HIGD1A HIVEP3 HK2 HKDC1 HMGCS2 HNF1A HNF1B HNF4A HNF4G HOXA13 HRCT1 HSD11B2 HSP90AA1 HSPA1A HSPA1B HSPA2 HSPA4L HSPB6 HSPB8 HSPH1 HTR4 ICAM1 ICAM4 IER3 IER5 IER5L IFI16 IGSF3 IGSF9 IL18 IL1B IL23A IL23R IL3RA IL6 ILDR1 IMPA2 INAVA INPP5J INPP5K INSIG1 INSYN1 INTS6 IRAK2 IRAK3 IRF7 IRX5 ISX ITGB6 ITPKA ITPRIP JMY JPH2 JUN JUNB KAZN KCNK1 KCNMA1 KCNQ4 KCTD8 KDELR3 KDF1 KDM6B KIF3B KLF10 KLF5 KLHL15 KLHL21 KRT12 KRT19 KRT20 KRT24 KRT8 KRTAP13-2 KTN1 LAD1 LAMA3 LANCL3 LBH LCE6A LCN2 LDHD LDLR LGALS4 LGALS9 LGALS9B LGALS9C LINGO4 LIPH LIPJ LITAF LMNA LMO7 LOC400499 LONRF3 LOXL2 LPAR6 LRRC19 LRRC26 LRRC31 LRRC66 LRRC75A LSMEM1 LYPD5 LYPLAL1 LZTS3 MACROD2 MAFA MAFF MAL2 MALL MAP1A MAP1LC3A MAP3K20 MAPK13 MAPK3 MAPK8 MARCHF1 MARVELD2 MARVELD3 MB MBNL3 MED11 MED29 MEP1A MEP1B MEST METTL1 MFSD2A MICAL2 MIER3 MISP MKNK2 MLF1 MMP15 MMP19 MMP9 MOB4 MOCS3 MOGAT1 MOGAT2 MOGAT3 MPDZ MPST MS4A10 MS4A12 MS4A6A MS4A8 MSC MSLN MST1R MSX1 MT1F MT1G MT1H MTMR11 MUC1 MUC17 MUC2 MXI1 MYC MYCT1 MYH14 MYO1A MYO1D MYO5B MYO7B MYOM3 MYORG NAAA NAIP NAMPT NANOS1 NAPEPLD NAT1 NAT2 NCOA7 NCS1 NDFIP2 NECTIN1 NEXN NFATC1 NFIL3 NFKB1 NFKB2 NFKBIB NFKBID NFKBIZ NGEF NHEJ1 NHERF4 NIPAL1 NMB NNAT NNMT NOCT NOLC1 NOP2 NOX1 NOXO1 NPAS4 NPTX1 NPTX2 NR1D1 NR1I2 NR3C2 NR4A1 NR4A2 NR4A3 NR5A2 NRP2 NSUN7 NTRK1 NUDT12 NUP98 NXF1 NXPE1 NXPE2 NXPE4 OAS2 OAT ODF2 OPN3 OSER1 OSGEPL1 OTOP2 OVOL2 OXNAD1 PADI2 PAFAH2 PALM2AKAP2 PAQR8 PARD6B PATE2 PBX4 PCDH10 PCDH17 PCK1 PDE4B PDE6A PDE9A PDLIM3 PDLIM7 PDXP PDZK1IP1 PEG10 PEX26 PFKFB3 PGCKA1 PHACTR1 PHLDA1 PHLPP2 PI15 PI3 PIGA PIGR PIK3CB PIM3 PIN4 PIP5K1B PKIB PKNOX2 PKP2 PKP3 PLA2G10 PLA2G12B PLA2G4F PLAC8 PLAUR PLCD4 PLEKHA4 PLEKHG2 PLEKHG6 PLEKHH1 PLEKHS1 PLPP2 PLPPR5 PLS1 PMAIP1 PMEPA1 PNCK PNPLA8 PNRC1 POLG PPARA PPARG PPCS PPFIBP1 PPIF PPP1R14C PPP1R14D PPP1R15A PPP1R15B PPP1R16A PPP1R1B PPRC1 PRAG1 PRDM2 PRKACB PRKAR1A PRLR PROC PROM2 PRR15 PRR15L PRR5L PRR7 PRRG2 PRSS3 PRSS36 PRSS8 PRX PSD4 PSG4 PSMB8 PTGDR PTGES PTGIS PTGS2 PTHLH PTK6 PTP4A1 PTPA PTPN14 PTPRH PTPRR PVR PXDC1 PXMP2 PYY RAB17 RAB25 RAB37 RABIF RAI2 RALGPS1 RAPGEF1 RAPGEFL1 RASEF RASL11B RASSF7 RBBP6 RBBP8 RBBP8NL RBM38 RBM47 RCC1 RCHY1 REL RELB RELT RETREG1 RFX2 RGMA RGS16 RGS19 RHBDL2 RHEB RHOJ RIC1 RIPK2 RLN2 RMDN2 RNASEL RND1 RNF122 RNF128 RNF186 RNLS RNPC3 RPE RPGR RRAD RTL5 S100A13 S100PBP S1PR3 SACK1E SAMD4A SAMD9L SATB2 SCGB2A1 SCIMP SCIN SCML1 SCNN1A SCNN1B SCO1 SDK1 SELENBP1 SEMA4G SEMA6B SEMA7A SEPSECS SERINC2 SERPINA3 SERPINE1 SESN2 SFRP4 SGK2 SHB SHD SHROOM3 SI SIK1 SLC10A5 SLC13A2 SLC16A9 SLC17A4 SLC19A2 SLC22A5 SLC25A25 SLC25A26 SLC26A2 SLC26A3 SLC27A2 SLC2A14 SLC2A3 SLC30A10 SLC30A3 SLC35G1 SLC39A5 SLC3A1 SLC3A2 SLC40A1 SLC41A1 SLC41A2 SLC41A3 SLC44A4 SLC45A3 SLC46A1 SLC46A3 SLC47A2 SLC4A4 SLC51A SLC51B SLC52A3 SLC5A1 SLC67A1 SLC6A16 SLC7A5 SLC8A2 SLC9A2 SLC9A3 SLC9B2 SLCO4A1 SMOC2 SMPDL3A SMTN SNTB2 SOCS3 SOD2 SORBS1 SORCS1 SORL1 SOWAHA SOX17 SOX7 SPAG9 SPDEF SPDYA SPHK1 SPINT1 SPINT2 SPP1 SPSB1 SREK1 SRGN SRI SSH1 ST14 ST6GALNAC1 STAMBPL1 STAP1 STAP2 STAT3 STAT4 STC1 STRBP STX19 STX5 STYK1 SULT1A1 SULT1B1 SUOX SYN1 SYNM SYNPO2 TACR2 TAFA5 TAGLN TAMALIN TANK TAPBPL TBX10 TC2N TCAF2 TCEAL7 TCIM TDP2 TEAD4 TENT5B TEX101 TFCP2L1 TFF1 TFF2 TGFA TGM2 THOC6 TINAG TJP3 TLCD4 TLDC2 TLR8 TM4SF20 TM4SF5 TMC4 TMC5 TMEM125 TMEM139 TMEM144 TMEM171 TMEM184A TMEM191B TMEM217 TMEM220 TMEM236 TMEM37 TMEM41A TMEM45B TMEM54 TMEM82 TMEM88 TMIGD1 TMPRSS2 TMPRSS4 TMT1B TNFAIP3 TNFAIP6 TNFRSF10B TNFRSF10D TNFRSF12A TNFSF9 TNS1 TOM1L1 TOP1 TOX2 TOX3 TP53BP2 TPD52 TPRN TRA2A TRAF1 TRAPPC11 TRIM10 TRIM15 TRIM31 TROAP TRPC4 TRPM4 TRPM6 TSGA10 TSHZ2 TSPAN3 TSPAN8 TSPYL2 TST TTC13 TTLL6 TTYH1 TTYH2 TUBA1A TUBAL3 TUBB2B TUBB3 TUBB4B TUBB6 TWIST1 TXNDC17 TYMP UBC UBD UCN2 UGT1A1 UGT1A10 UGT1A3 UGT1A6 UGT1A7 UGT1A8 UGT1A9 UGT2A3 UGT2B7 UGT8 UHRF1 ULBP1 ULBP2 UPF2 USH1C VASN VAV3 VCL VDAC3 VIPR1 VSIG2 WDR33 WDR72 WEE1 WHRN WNT11 WTAP XDH XK YAE1 ZBTB10 ZBTB14 ZBTB16 ZBTB32 ZBTB7C ZC3H12A ZDBF2 ZDHHC12 ZFP3 ZFP36 ZFYVE28 ZG16 ZNF165 ZNF331 ZNF410 ZNF503 ZNF57 ZNF658 ZNF660 ZNF69 ZNF816 ZNF84 ZNF844 ZNF878
